Paper: PMC12685814
Gene lists read by software from the paper's tables and supplementary files (Rummagene). Names were converted to human gene symbols, whatever the organism studied; row order is not kept.

Column: fimmu-16-1717671.nxml-Table_3-Target
Genes (6): CTLA4 ROS1 GSS IL6R TLR9 PADI4
